Paper: PMC9863319
Source: Rummagene, which extracts columns of genes from supplementary tables. Genes are given as human symbols even where the study used another organism, and not in the table's order.

Column: ijms-24-01445.nxml--Gene_Symbol
Caption: treatment caused organ-specific and tissue-independent genomic responses, with 43 genes being regulated in common (**Table 7**)  Commonly regulated genes in the liver and kidney after diclofenac treatment. * Differentially expressed genes (Foldchange > ±1.5, p-value < 0.05 and FDR < 0.05)LD_LiverImmune and inflammatory responseC9CD163CXCL2GJA1IFI44LIL10RBIRG6 (RSAD2)ISG15KNG1LYZS100A9TFRCTNFAIP6USP18VCAM1Drug metabolismCYB5D2CYP3A29Response to stressIGFBP2RBM3Oxidation-reduction processACAD10AKR1C1PIRResponse to hypoxiaANGPT1Cell death and apoptosisCALREVA1AHRGHSP90B1Circadian rhythmic processARNTL/BMAL1BHLHE41CRY1NPAS2NR1D2/REVERBBPER2Lipid metabolismARSDKRT8PLEKProtein metabolismANKRD28ASRGL1GTF2H3IGFBP3Carbohydrate metabolismXYLBSignal transductionGPNMBRND3
Genes (39): PIR, IGFBP3, GTF2H3, PLEK, CXCL2, HRG, ACAD10, HSP90B1, ANKRD28, KRT8, IL10RB, GPNMB, KNG1, RBM3, EVA1A, ARSD, NPAS2, LYZ, CYB5D2, VCAM1, RND3, XYLB, GJA1, CRY1, TNFAIP6, CD163, ANGPT1, CALR, AKR1C1, USP18, PER2, BHLHE41, ASRGL1, ISG15, IGFBP2, C9, TFRC, IFI44L, S100A9
